Gene lists read by software from the paper's tables and supplementary files (Rummagene). Names were converted to human gene symbols, whatever the organism studied; row order is not kept.

Genes (1128): SLC9A7, OLFML2B, TLE4, AIF1L, OSR2, PPP1R15A, PROM1, EPHB1, NACAD, EMC9, STK17B, SMIM10L2A, AGER, LIPH, RTKN2, KCNQ5, SLC12A5, DUSP4, NBPF19, RASL11A, BCAR3, IFIT1, PSD3, TMEM196, TSPAN12, AMN1, GABRG3, TBX15, SYCP2, FLNA, SLC6A16, CSMD1, SMARCD3, PPA1, RAB31, ZFP36L2, SLAMF7, RUNX1T1, C16orf54, BAG2, DPP6, AHR, SLC27A6, GPC3, TRIM36, SLC6A15, CSGALNACT1, ANPEP, PTPN22, EMP1, EDA2R, CHRDL1, PIEZO2, NKD2, PTPRC, SRRM4, CDH11, EFNA5, MARCKSL1, NRXN1, SRF, KCNC1, MUC16, TBC1D24, SLIT1, ZNF664, GPC5, EPHA2, CLIC5, C3, MCL1, JUND, RHPN2, SYT9, CLUL1, IL2RA, GRAMD1C, FOLH1, CAPN6, CXXC4, ADGRV1, C1orf226, OSR1, SFRP1, HHEX, CA12, THBS1, PCSK2, SERTAD4, H3C7, RND3, ZMYND10, PEG10, SLC10A6, EFR3B, TRHDE, PCOLCE, FGD3, PLA2G12B, CALD1, EGR2, GREB1L, CPXM2, S100A1, FSTL1, MMP28, GPR160, CIMIP5, DOK2, GNAZ, LRIG1, LEPR, HYCC1, TM4SF1, H2BC15, C2CD4B, PLA2R1, INHBA, SPRY2, SPATA18, ARHGAP36, RORB, HAPLN3, TAFA2, IL1R2, SERPINF1, RAB5IF, DAPK1, NOTCH2NLA, PTGFR, SFTPA1, VAV3, CXCL2, NCMAP, THEMIS2, NPIPA5, LOXL2, MAML2, BUB1B, FGF10, BMP2, SPATS2, SCNN1B, CMKLR1, HMCN2, PTGS2, CNTN6, TFF3, DHCR24, CNTN4, LRRK2, HAP1, ANK1, EFEMP1, PKDCC, FOS, EMILIN1, CXCL14, PCK1, FAIM2, C1R, FAS, AKAP12, HHATL, DDR2, SNCA, B3GNT7, ENTREP1, ST6GAL2, PCDHA5, JUN, CP, ITGB8, KRT80, TFCP2L1, SHROOM3, IER2, CAV1, EGR1, AOC1, CENPU, GBP1, RHOH, MIDN, KCND2, ADRA2A, ADGRL3, PAIP2B, CTTNBP2, EHD2, KCNS2, PTGER4, AHNAK, SHISA2, ATP10A, PBOV1, TNFAIP3, PIWIL1, LMO3, HEY2, PBX4, TP53BP2, CITED2, C8orf88, JAML, MAFB, WDR47, ADCY1, KLF6, LAMA3, C17orf67, BANK1, EVA1A, TAMALIN, RASSF8, NRCAM, HDIP1, MSI1, NBEA, SELP, SCNN1A, CPAP, POU6F1, TCEAL5, BMP4, CTSE, ANXA2, GLIPR1, MICAL3, ABCA9, PLEKHO2, RETREG1, APLN, QRFP, LRATD1, ITGB2, ROR1, H2BC21, SPN, ARID5B, FILIP1L, SLC26A7, PDGFRA, HES6, PDE7A, CADM2, TREML1, GEM, HLA-DRB1, C1QTNF7, CTSB, ITGB4, WWTR1, CRISPLD1, ATF3, IPCEF1, DGAT2, MARCKS, SLC15A2, NLRP3, CSRNP1, CNTN1, SLC25A13, SREBF1, CMYA5, VIPR1, VPS26A, CITED1, ADGRF1, FAM180A, FAM53C, C11orf96, ZBED2, CYTH3, CCL2, HK2, TMEM47, SLC7A8, HAS2, DNAH6, SDC1, TUBB6, CRIM1, LGI4, CCN3, SNAP23, XKR4, MACC1, PGAP3, SUSD1, MLPH, ARL4C, PITPNM2, ENPP2, SLC1A4, LAMA2, CAV2, ST3GAL5, PRRG3, NCOA7, THBS2, IFITM1, HOXD3, SDC2, RBFOX1, ARAP2, ERFE, HDAC9, SPINK5, NR1D1, TGM2, TPPP, RUBCNL, CATSPERE, PDIA4, CDR2, SPATA46, DLL4, EXT1, CA4, LCP1, SMIM1, HMGCLL1, PLA1A, STEAP4, NDNF, LILRB5, FGF2, PAX6, FGF7, BLNK, SLC1A7, HSPB6, WNT3, SFRP4, LOX, PGM5, PDK4, EFNA1, SEMA3D, MEI1, RAB27A, GLI1, PTGIS, ANKRD37, HAPLN1, ZMAT3, AQP3, FGFR2, CDKN1C, CDH23, OMD, CDC42EP1, ZNF474, GREM2, ODAD1, CTNNAL1, TSC22D2, ZCCHC12, GSN, COL13A1, BATF3, MYLK, GGTA1, CXCL12, MED12L, PXDC1, ACBD7, FRY, VAMP1, NIPAL1, LMOD1, OGN, EPHA3, ZBTB32, MMRN1, PCDH10, GLS, SHISA3, PTGS1, RRAD, DDT, EPB41L3, SIGLEC9, PNMA8A, FAT4, FGF13, FAM180B, CCL5, NKX3-1, EPS8L2, ARSJ, TIPE3, JCHAIN, RCAN1, CD69, CNR1, SOX5, TUNAR, LIFR, CAPN12, CASS4, CES3, CR1, GAREM2, PGBD5, EXPH5, DUOX2, NOS1AP, HAND2, TSPAN11, VCAM1, CDH2, LAYN, NALCN, FOSL2, TGFA, NUDT12, TMEM171, AMOTL2, ZFPM2, TMEM139, GYPC, SHISA9, MRGPRE, FXYD5, CERS6, SYNPO2, AEBP1, TVP23C-CDRT4, TOP2A, UBE2QL1, NCF4, CELSR1, SLPI, GJA1, CHPT1, SH3BP4, ARID5A, RELL1, PLXNA4, SLC5A8, LILRA6, EGR3, RYR2, ERF, CYRIA, SSBP2, DACH2, BCL2L11, CNPY4, BLOC1S3, SPON1, MAFF, CTXND1, MYZAP, PODN, BCL6, LPAR5, CCNP, NEK6, LTBP2, ST6GAL1, MPEG1, SCN7A, AKR1C1, NR4A1, RXRG, CKB, HOMER3, PRKAR2B, IL32, SEMA3C, ETV1, FBLN1, UNC13C, IRF8, DST, GRAMD2B, ROBO3, FOXC1, CBLN3, STX11, PHEX, CTSK, RAI2, LRRN1, COL16A1, CDC25A, HCK, CD44, SLC47A1, GAS1, DPYSL2, USP54, ZEB2, ASPN, NUP93, SCN3A, BCAM, FAM107B, ECM1, RIMBP2, MRGPRF, PIK3CD, TENM3, AOX1, FAM171B, ANXA3, FRMD3, SERPINB9, ANGPTL1, RELN, ATP2C2, PRELP, FMOD, CENPK, ARHGEF38, COL8A2, SORBS1, DENND2C, IKBKE, TLCD4, DES, TCEAL9, IFITM3, IL7R, GXYLT2, CASZ1, EYA2, CCR2, NALF1, DPT, CYP8B1, IGF2, TGFBR3, DDB2, LDLR, MYH15, NR4A2, CRHBP, DCLK1, TNS3, C1orf198, IQCN, YAF2, FASTKD3, PLAG1, PAK3, TMEM181, ESM1, FCGR3B, PKHD1L1, JUNB, GLIPR1L2, PLEKHH2, DOCK2, IGSF10, COBL, PLAGL1, RGS10, LRRN4CL, CA14, CRYAB, SNAP91, ITGBL1, RHOU, HNMT, CCDC146, CCDC80, TAGLN2, SRPX, C6, S100A14, VCAN, TNFRSF12A, HBA2, ZNF385D, CCN1, TMEM74, MATN2, SOCS3, S100A4, NPR3, MMP2, IGFBP3, CLSTN2, SLCO4A1, STARD13, MCTP2, ETS2, HBEGF, LENG9, SLC19A2, TENM4, GALE, LARP6, TMEM132C, SGK1, OLFM1, MLLT1, TRPC1, KLF4, CDCA7L, ERCC6L, SBSPON, TINAGL1, DYRK3, ARHGAP44, TBC1D4, SERINC2, LRRC15, RFX2, PLAC9, SERPINE1, FOXF1, NTF3, SLA2, PBX3, BEND6, MYOCD, SERTAD1, KIF3C, PCDH11X, DUSP8, GPR174, CD38, SYDE1, CA11, GBP2, WLS, ADCY3, CSF1, SYNE1, PCDH7, SLC45A4, LRP1B, SLIT2, SESN3, HPSE, ADAMTS15, PLPPR4, ERRFI1, NKD1, FKBP10, DUSP2, FOSL1, ADIPOQ, RAB38, ARHGAP45, VPS37B, ZNF682, IL6, LRP4, ITM2A, ADAMTS1, FIGN, OSMR, GASK1A, STC1, TNFAIP8, ANKRD22, NCF2, PCDH9, PLEKHA6, HES1, DGKD, S100A10, ZAP70, FAR2, LONRF3, EMP2, KCTD12, PHF24, NPY1R, CD300LG, ABCA6, IGFN1, F13A1, HMGA2, ARHGAP30, STARD5, LMNA, IL33R, SLC14A2, PTN, LRFN5, COPS7B, FZD7, M1AP, TBXT, PRRT4, MMD, KIAA0040, C7, NAV3, ARHGAP20, THBD, AK1, MUC1, CYP19A1, FBLN5, DAB2, SLC14A1, GLT8D2, GNAS, TIPARP, SPSB1, DNAJB1, DLX4, CCR1, GADD45A, CCDC178, TM7SF3, YBX3, MRC1, LRP1, IFI16, MEGF6, GLI2, PARD6B, ELN, TNXB, TMEM38B, NFATC2, KCNA1, ST3GAL6, HBA1, TUSC3, B4GALT6, SEPTIN3, KIAA0408, HEY1, NOTCH4, IGSF1, PDE8B, TFAP2C, TUBB2A, NNMT, BICC1, TNFSF13B, ARC, ANKS1B, NPFFR2, KLF10, OTUD1, FLNC, MFAP4, NDRG1, UBE2A, TBX1, MASP1, PTP4A3, SUCNR1, TCAF2, IRF4, BRINP3, SLC4A5, GPR27, TNIK, TMEM108, AGPAT5, PXYLP1, JDP2, SGMS2, GGT5, MMP19, ADH1B, NPPC, JAM2, ZNF831, CPE, SLC9A2, BCL3, CCDC81, TACC1, ELF3, ATP8B2, SNCAIP, POLR3K, BIRC3, SLITRK4, ITPKC, CD163, ZFP36, NABP1, CD163L1, SLCO2A1, COL9A2, NAT16, SLC7A2, GRAMD1B, PDE3B, P2RY10, ABCG2, FZD5, TPM2, ATP11A, RERGL, CLU, VSX1, CFH, DLGAP2, EMC10, PTGDS, CCL21, FST, SERGEF, TMEM119, SULF2, ZNF475, INSR, ECM2, RCL1, CLCNKB, SLC17A7, NUDT16L1, TMT1B, RFTN1, GPAM, KCNAB1, FOXA2, CPED1, TNFSF14, PTCHD4, SFRP2, GPRC5A, KLF5, LSP1, CSF3, GFRA1, PNMA6A, ADIRF, RTL1, DGKG, PLCXD2, EDA, TMPRSS13, CHST6, MYC, SPATA9, VWCE, SLC9D1, HEPH, SRL, KCTD16, EBF4, KRT222, FGL2, CYP2U1, GREM1, FABP5, CHRM3, CDHR3, HCFC1R1, KLK4, PCOLCE2, PEBP4, PPARG, SRCIN1, PPP1R2, FRMD6, ETV5, TMEM215, ABCA10, RAB23, ABCB1, PPIF, ARL14, IER3, GALNT7, TBC1D30, ICAM1, B3GALT5, BIN2, NIBAN1, TESC, FBXL16, POLE2, MFAP5, CA1, RGS2, NUBPL, FCGR2B, TRIM54, FIBIN, ITGA2, PPP1R18, TIAM1, SRGN, NEDD9, MEDAG, TSHZ2, ARMH4, NALF2, DOT1L, AOC3, RNF146, CCDC85A, TPM4, KIAA1549, HTRA3, ABCC11, POMK, CSF2RB, MYADM, ZNF676, ZNF714, MAP7D1, SEMA4A, SERTM1, ACKR1, KCNJ2, PTPRQ, AHNAK2, CLCF1, KDM6B, KLF2, FBLN2, TSPAN2, CRISPLD2, FBLN7, CAVIN2, MYH11, TACSTD2, LRRN3, PDZRN3, ABLIM3, TIMP2, PRICKLE2, PCSK5, GPM6A, IL1B, PI16, ANK2, ITK, DCN, SCARA5, KCNG2, SELE, CHMP4A, ZC3H12A, PPM1H, PAQR5, CCND1, DUSP1, VANGL1, SERPING1, LYVE1, LUM, GHR, ZNF431, STX2, AVPR1A, SLC7A11, FAT3, NFATC1, FMO2, TENT5B, GJB6, ACSM3, DRC1, RNASE1, UGCG, ABCA8, PLAU, SLC2A3, STK32A, DOC2B, CSF3R, LTBP4, SORL1, XPR1, FLRT2, SEMA3B, INMT, ADCY2, CXCL8, SUN2, RASSF9, COX14, ANGPT2, SLC4A11, IKZF2, CDH4, QPCT, COLEC12, PALM2AKAP2, CLDN16, UPP1, ZYX, EDN1, SCARA3, NPC2, TDRD9, PRUNE2, THRSP, NR2F1, SVEP1, FCGRT, CTSC, PID1, SH3RF1, ANTXR2, HIF3A, NECAB1, C2CD4D, IFFO2, RPS6KA5, MYOC, FAM217B, DOP1B, SPOCK2, MGP, FRAS1, MEFV, CXCR2, FHL2, GFPT2, PRR29, CCR4, VSIG4, THEMIS, JAZF1, ACKR2, EPHA5, EGFR, RAB7B, TENM1, DPEP2, SDF2L1, CCN2, TFPI, PPP1R10, TAGLN, TMEM237, MAP3K14, CFD, DUSP6, NMRK1, VGLL3, MAN1A1, ZNF430, TESPA1, LMCD1, FOSB, DUSP14, LAPTM5, EPB41L2, RGMA, CFB, NCS1, HPCAL4, ARFGEF3, PTX3, LTBP1, P4HA2, DPP10, NSD2, HCAR1, IL6R, NFKBIA, ANXA1, IGF1, IGFBP5, APOD, CD52, TRPC5, GPNMB, EPS8, DKK2, CC2D2B, SLCO4C1, ST8SIA1, SMPDL3A, MS4A4A, RHOJ, SNAI1, MME, NEXMIF, SHCBP1, PRR36, PGR, ESR1, EML5, MAMDC2, DCHS2, DAB1, CBY1, KCNT2, RGS7BP, KIAA1755, SLC40A1, TRIB1, MAP1A, DGKI, NR4A3, ITIH5, ENTPD1, PLP1, SLC20A1, F3, FXYD6, PRRX1, TMEM37, SLC38A2, ART4, FGF18, BAG3, RIMS2, CD53, CERT1, GULP1, MTSS1, CAVIN1, RSPO4, CCND2, VMP1, CNN1, DBI, SLC43A3, VIT, OLFML1, NRG1, ENPP3, HS6ST2, TUBB1, OR1C1
Column: CAS-117-257-s004.xlsx-Primary_vs_Normal-Unnamed_1

Genes (514): MATN2, SELE, TMEM132D, STARD13, KIF6, RAPGEF3, GABRG3, PRRX1, CES3, BCAS1, KHDC1, SCARA5, GLS, RYR2, UTY, DNAJB4, CCL21, PAX2, FOSL2, KLF2, GLIPR1, DNAH11, SRGN, TRIM36, HAPLN4, ARSB, HBEGF, CYBRD1, JUNB, MTSS1, OMD, TMT1B, SAG, GREB1, VAMP1, GPR179, GPR55, GRIK3, PXDC1, BMP2, CRYAB, PPP1R15A, CEBPZ, GALNT5, GRAMD2B, SFRP4, SFT2D3, HECA, IPCEF1, SFTPC, MMRN1, ANP32D, SHCBP1, ZNF714, NPFFR2, HYOU1, TNR, EGR2, SLC19A2, NOTCH4, KCNJ9, RXRG, SCARB1, IFFO2, GJA1, TNXB, UBE2B, FABP4, SNX25, SOX9, CPXM2, PFDN4, SPSB1, AK1, SLC4A7, HEY1, LRRK2, STC1, ABCC11, LDLRAD4, CCN3, RASGRP3, COL13A1, ELOVL2, PTPRQ, NR4A2, LMNA, CYP2A7, RAB3B, CYFIP2, RHOB, OSMR, GLUD1, FOXP2, JUND, PID1, ST3GAL5, SERINC2, FBLN1, SERPINE1, KLF6, ARAP2, MAFF, PHETA1, DHRS1, OGN, DYRK3, FRAS1, CCDC33, DNAJB1, GOLGA6L2, CTNNA2, DBP, TK1, TMPRSS4, TMEM37, UNC79, WDR72, ZNF431, ABLIM1, ANKRD13D, RRM2, E2F1, BFSP1, FOSB, BHLHE40, GSN, ATP11A, TAFA2, PRTG, DUOX1, PRXL2C, GOLGA6L24, NDC80, ERFE, MEDAG, ELOVL5, TRIM67, LBR, EPHB2, ATP10B, ST8SIA5, RPS4Y1, LRIG1, TUNAR, TIMM17B, CD44, CLDN2, DRC11, HMGA2, HRG, CSRNP1, LIMK1, TRIM31, CHEK1, PNMA8A, ATP2B1, ERRFI1, DCLK1, EFNA1, FAM156A, TCHH, EXTL1, LRP4, GLT1D1, MMP2, GALNT10, BCL2L11, PIEZO2, RIPK2, GPRC5A, ARHGAP36, PDIA4, AHNAK, OR2I1, SH3RF1, LIFR, CAVIN2, AOC1, PAX6, SLC27A6, ANGPTL1, RAB23, KCTD16, PALM2AKAP2, ECM1, RELL1, C3, CLSPN, SFRP2, TFF3, DUSP8, CACNA1A, DUOXA2, PAPSS2, DACT1, XKR7, NFATC2, STAT3, KDM5D, KCTD12, BRIP1, ZFP36, BTBD10, DENND2B, SYNE2, SLC2A3, MCL1, TMEM43, H3C3, CEBPB, CYTH3, RIMBP2, RHEB, SMARCD3, STX2, WDR47, MYT1, MARCHF4, CALN1, SRF, TUBB6, WFDC2, IER2, EPHB1, SFTPA1, ESM1, COLEC12, CDK6, EMC9, MYO18B, PLA2G4A, ZCCHC12, SVEP1, HOXB13, PPA1, TLE4, RFX8, TFCP2L1, ABCA10, FAM171B, SEPTIN3, FBLN2, PROM2, SH3BP4, TTC9, CAV2, CCN1, IL33R, ATF3, BSND, MGP, LYVE1, FILIP1L, XKR5, MGLL, EPB41L4B, SERTAD1, VAX1, ORAI2, AIF1L, KIAA1549, KLF4, TF, TDRD9, HES6, BLNK, TRIM14, ANKRD37, TSPAN2, MUCL3, PCDH15, SAMHD1, GBP1, TIMP2, APLN, STX11, CBY1, SLC26A4, ROBO2, JUN, NTM, PSD3, CSMD1, SLC4A11, FCN3, TNFRSF12A, OGFOD2, GRIPAP1, ABHD3, KCNAB1, ZBED2, CITED2, ZAN, SYN1, RND3, ETV5, CRIM1, IMPDH1, RBFOX1, BTG1, FAM107B, ASTN1, MRGPRE, DACH2, NAMPT, CRELD1, CFH, PLN, ADIRF, ABCA9, EFEMP1, IGF2, PDE8B, APOLD1, DUSP14, CCDC69, AGR2, TMEM171, CLDN3, SRL, FAM221B, ENPP3, KLF10, SYT12, ZNF710, ADCY2, SOCS3, ETS2, NR1D1, KCNK16, SUCNR1, HDAC1, EBF4, NR4A3, DLX4, SLC38A2, ENPP2, HES1, PDZD2, ZFAND5, EMP1, GOLGA6L22, AHR, TMEM215, GBP2, CHST6, ARHGAP20, MBNL2, DES, KCNS1, CDR2, DOCK10, HS6ST2, BUB1B, SYP, MYT1L, EIF1, IGDCC4, APOD, GADD45A, FZD5, BCL6, NIBAN1, EPB41L2, DPP10, ARL4C, RGS1, DUSP5, AMOTL2, ANO8, NR4A1, S100A6, VSX1, LATS2, CACNG8, VAV3, FGF7, CAV1, MLLT1, FBXL3, ENTPD2, CA12, DUOX2, ITGB8, C1R, CABP1, GPAM, TUFT1, EGR1, HSD17B2, ACOXL, TIPARP, PLA2R1, CDH4, TBX4, RNFT2, PDIA6, CXCL12, RASD2, YBX3, DACH1, MYEOV, MYADM, CCNP, PTGS2, OPRM1, MYO3A, KCNJ6, CFD, HSPB6, ANXA2, CHRM3, IGFBPL1, TOP2A, CP, GDF7, NDRG1, GPR37, RCAN1, ERF, MPPED2, CNTN4, ZNF579, RGS2, PNMA5, NSD2, TUSC3, ENTPD1, CCND1, MAFB, ZBTB21, CCL2, MUC5AC, ZC3H12D, CACNA2D2, GOLGA6L25, SLC26A7, SYNPO2, FRMD3, CLIC5, FOLH1, CDKN1C, TRIB1, TM4SF1, LOC102724428, SLC12A5, MDFIC, SLC4A5, EIF4EBP3, ZNF430, IGSF1, SLMAP, HIP1, FAT4, AVPR1B, SPRYD3, SPATA18, MYH11, STK17B, EGR3, SDC2, AUTS2, GPR26, GSG1L, DUSP1, OR1C1, GPNMB, TFDP1, KCNK17, ANXA1, MSI1, ALDH1A1, SNX29, SLC15A2, TES, KCNJ10, BTG2, VMP1, PODN, NOS1AP, YPEL1, TEAD4, FGF2, ABTB3, ATP8A2, TMC6, NCMAP, FOS, IRAG2, SLIT2, LRP1B, GABARAPL1, TACC1, CAMKK1, FGL2, TNIK, RP1L1, CAMK1, GOLGA6L1, NCOA7, H2AC6, CTSK, TESC, CCN2, DGAT2, HOXB9, GAS1, RELN, SGMS2, SLC7A8, ART4, TOGARAM2, TP53BP2
Column: CAS-117-257-s003.xlsx-Metastasis_vs_Normal-Unnamed_1

Paper: PMC12775590
